Paper: PMC6016006 (part 3 of 5)
Source: Rummagene, which extracts columns of genes from supplementary tables. Genes are given as human symbols even where the study used another organism, and not in the table's order.

Column: Table_4.XLSX-miR-19b-3p-Table_S4-4_Consensus_target_genes_of_miR-19b-3p_were_summarized_by_3_different_target_prediction_algorithms
Caption: Supplementary Table **S4**  Click here for additional data file
Genes (784): ABCA1, ABCB7, ABCC9, ABCD3, ABHD17C, ABR, ACBD5, ACOX3, ACSL4, ADCY7, ADIPOR2, ADNP, ADRB1, ADSS2, AFF1, AFTPH, AGFG1, AGO1, AKAP1, ALG2, AMMECR1L, ANGEL2, ANGPT2, ANKIB1, ANKRD13C, ANKRD42, ANO1, ANTXR1, ANXA7, APPL1, AQP5, ARAP2, ARC, ARFGEF1, ARFGEF3, ARFIP1, ARHGAP1, ARHGAP12, ARHGAP21, ARHGEF12, ARID4B, ARIH2, ARMC8, ARRDC3, ARRDC4, ASAP2, ASXL2, ATF2, ATG14, ATG16L1, ATL2, ATP10A, ATP11A, ATP12A, ATP1A2, ATP2B2, ATP2C1, ATP6V0E1, ATP6V1B2, ATRX, ATXN7, ATXN7L1, B3GALNT2, BAG5, BBX, BCAT1, BEND3, BEND4, BLCAP, BMP3, BMPR2, BNC2, BRWD3, BTAF1, BTBD7, BTF3L4, C11orf96, C1QTNF7, C2CD5, C2orf15, C2orf42, C3orf70, C5, C5orf24, CAB39, CACNA1C, CACUL1, CAMSAP1, CAMSAP2, CAMTA1, CAND1, CAPRIN2, CASP10, CASP8, CAST, CBFB, CBLN2, CBX1, CBY1, CCAR2, CCDC126, CCDC6, CCDC8, CCDC88A, CCM2, CCN2, CCNA2, CCND2, CCNL1, CCNT2, CCPG1, CCSER2, CD47, CD69, CD84, CDC42BPA, CDH13, CDHR1, CDK19, CDON, CDS1, CELF4, CEP104, CEP170, CEP350, CEP55, CFL2, CGN, CHD2, CHD5, CHEK1, CHIC1, CHMP4B, CHP1, CHST1, CIMIP6, CLHC1, CLIP4, CLOCK, CLTC, CLVS2, CNGA3, CNIH4, CNKSR2, CNOT4, CNOT6, CNOT6L, CNOT7, CNTFR, CNTNAP3B, COL19A1, COL1A2, COQ10B, COX8C, CPEB3, CRACD, CREBRF, CSF2RB, CSMD1, CSPP1, CYLD, CYP2U1, DBN1, DCAF8, DCBLD2, DDX3X, DDX6, DENND4C, DENND6A, DGKE, DICER1, DIPK1A, DLG5, DLX3, DMXL2, DNAI1, DNAJB1, DOCK5, DPYSL5, DSCAM, DSEL, DTNA, DUSP7, DYNC1LI2, DYNLL2, E2F8, EBF2, EDARADD, EFR3A, ELK3, ELL2, ELMOD2, ELOVL5, EMX2, ENC1, ENPP4, ENPP5, EPB41L5, EPC2, EPHB3, EPHX4, EPN2, EPS15, ERCC4, EREG, ERI1, ESR1, ESYT1, ETV1, ETV5, EVC2, EVI5L, EXOC5, F3, FAM114A1, FAM149A, FAM161A, FAM168A, FAM20B, FAM222B, FAM234A, FAM43A, FAM76B, FBXO28, FBXO32, FBXO48, FBXO8, FBXW11, FHIP1A, FIBIN, FKBP15, FLNC, FLT1, FMR1, FOSL1, FOXP1, FOXP2, FRMD4A, FUT4, FXR1, FYRD1, FZD6, G0S2, G3BP2, GABRR1, GAREM1, GET3, GIGYF1, GIT2, GJA1, GLRA3, GMFB, GMNC, GNAQ, GOLGA6A, GOLGA6B, GOLGA6D, GPCPD1, GPR137B, GRB10, GRIN2A, GRK6, GRM1, GRSF1, GSKIP, GTF2A1, GULP1, GZMK, HADHA, HBP1, HCFC2, HDAC7, HDLBP, HECW2, HEG1, HEMK2, HERC4, HIC1, HIP1, HIPK1, HIPK3, HNRNPA1L2, HNRNPF, HNRNPUL2, HOXA9, HPRT1, HSPA2, ID2, IFI44L, IGF1, IGF2R, IGFBP3, IGSF3, IL15, IL1RAP, IL26, IMPDH1, INHBB, INO80, INSIG1, INSYN2A, IQCH, ITGA2, ITGA6, ITGB8, ITPR1, ITSN1, IVNS1ABP, JADE1, JAKMIP1, JAZF1, JRKL, KATNAL1, KAZN, KBTBD8, KCNA4, KCNJ2, KCNK10, KCNQ5, KDM2A, KHDC4, KIAA1217, KIAA2013, KIF13A, KIF3A, KLF10, KLF16, KLF7, KLHL17, KLHL20, KLHL42, KPNA3, KPNA6, KRTAP26-1, LBH, LCLAT1, LDAF1, LDAH, LDLR, LGALSL, LIN9, LMLN, LNPEP, LONRF1, LONRF3, LPP, LRCH1, LRIG1, LRIG3, LRP2, LRRC8B, LRRTM2, LSM12, MACF1, MACIR, MAGI2, MALT1, MAN1C1, MAP3K12, MAP3K2, MAP3K20, MAP4K3, MAPK1, MAPK10, MAPK6, MAPK8, MATN3, MB21D2, MBD6, MBNL3, MCPH1, MDFIC, MDM4, MECOM, MED12L, MED13, MEDAG, MEF2A, MEMO1, MFN1, MFSD6, MICAL2, MID1IP1, MIER1, MIGA2, MLEC, MLLT6, MMAB, MMGT1, MOB1B, MON2, MPHOSPH9, MPP7, MPPED2, MRTFB, MSMO1, MTCL1, MTCL2, MTF1, MTMR10, MTMR6, MTRR, MYCL, MYCN, MYH11, MYLIP, NAALADL2, NALF1, NBEA, NBEAL2, NCALD, NCKAP5, NCOA4, NDFIP2, NECTIN3, NIPA1, NME4, NME7, NPAS2, NPEPL1, NPTN, NPY2R, NR3C2, NRBF2, NRBP1, NRK, NSG1, NUFIP2, NUP54, NUS1, OCRL, OSBPL11, OTUD1, OTUD7B, PAK5, PAK6, PATL1, PCDH10, PCDH15, PCDH7, PCDHA1, PCDHA10, PCDHA11, PCDHA12, PCDHA13, PCDHA2, PCDHA3, PCDHA4, PCDHA5, PCDHA6, PCDHA7, PCDHA8, PCDHA9, PCDHAC1, PCDHAC2, PDCD1LG2, PDE3B, PDE5A, PDIK1L, PHAF1, PHAX, PHF12, PHF13, PHF14, PHKA1, PHLDA3, PHTF2, PI15, PIK3CB, PIK3R3, PITPNM2, PKNOX1, PLAA, PLCB1, PLS1, PLXNA4, PLXNC1, PMEPA1, PNRC1, POGZ, POLI, PON2, POU3F2, POU4F1, PPARA, PPFIA2, PPP2R5E, PPP6R1, PPP6R2, PPTC7, PRC1, PRICKLE2, PRKACB, PROX1, PRR5L, PRUNE2, PSAP, PSD, PSG1, PSG6, PTEN, PTP4A1, PTPA, PTPN14, PTPRD, PTPRG, PXDN, QKI, QTMAN, RAB14, RAB18, RAB21, RAB23, RAB2B, RAB33B, RAB8B, RAD51B, RAF1, RALGPS1, RANBP6, RAP1A, RAP1B, RAP2C, RAPGEF2, RAPGEF4, RASSF2, RBBP8, RBFOX2, RBM20, RBM25, RBMS1, RBMS3, RCOR3, REEP1, REEP3, RELCH, RERE, RFX4, RGL1, RHEBL1, RHOB, RICTOR, RIN2, RNF11, RNF111, RNF145, RNF167, RNF19A, RNF2, RNF208, RNF216, RNF38, ROBO2, ROGDI, ROR1, RORA, RPL15, RPS6KA2, RPS6KA5, RPS6KA6, RRAGD, RSPO3, RTN1, RUFY3, RUNX2, RUNX3, S100PBP, S1PR1, SACK1D, SAMTOR, SAXO6, SBF2, SCN3A, SCN9A, SDC1, SEC11A, SEC22A, SEC61A2, SEC63, SECISBP2L, SEL1L, SEL1L3, SEMA4C, SERINC3, SF3B3, SGCB, SGK1, SH3D19, SH3RF3, SHANK2, SHCBP1, SHISA6, SIN3B, SIPA1L1, SIRT5, SIVA1, SKIDA1, SKIL, SLC12A7, SLC14A1, SLC24A3, SLC25A29, SLC25A6, SLC26A4, SLC26A7, SLC2A13, SLC31A2, SLC35D1, SLC35F1, SLC4A7, SLC6A8, SLC8A1, SLC9A1, SLC9A2, SLC9A6, SLMAP, SMAD5, SMARCA2, SMARCD2, SMCR8, SMG1, SMOC1, SMOC2, SMURF1, SNIP1, SNX17, SNX18, SNX27, SNX31, SOCS3, SOCS5, SOS2, SOX4, SOX6, SP100, SPART, SPATA2, SPEN, SPOCK1, SPTSSB, SRGAP2C, SRSF6, SRXN1, ST3GAL5, ST8SIA3, STARD8, STEAP2, STK26, STK32B, STK33, STK35, SULF1, SUZ12, SV2A, SWSAP1, SYBU, SYNM, SYT1, SYT11, SYT6, TAF4, TAOK1, TBC1D25, TBC1D8, TBK1, TBR1, TENT2, TENT5B, TESK2, TET3, TFCP2L1, TFDP2, TGFBR2, TGIF1, TGM3, TGOLN2, THBS1, THSD7A, TIA1, TIPARP, TMBIM6, TMEM106B, TMEM132B, TMEM151B, TMEM196, TMEM245, TMEM45A, TMEM63B, TMEM9B, TNFAIP3, TNFRSF11A, TNKS, TNPO2, TNRC6A, TNRC6B, TOM1L2, TOR1B, TP53INP1, TPGS2, TRAK2, TRIM23, TRIM33, TRIM37, TSC1, TSHZ3, TUB, TXK, TXLNA, UBA3, UBE2A, UBE2D2, UBE2D3, UBE2K, UBL3, UBXN2B, UCP3, USP12, USP13, USP32, USP33, USP37, UTS2, VAMP1, VAMP3, VCPIP1, VPS35, VPS37A, VPS37B, VPS4B, VSTM2B, VTI1A, WASL, WBP1L, WBP2, WBP4, WDFY2, WDFY3, WDR1, WDR20, WDR26, WDR44, WDR45B, WDR47, WEE1, WNK1, WNT1, WNT10A, WNT3, YTHDF2, YY1, ZBTB10, ZBTB11, ZBTB14, ZBTB18, ZBTB39, ZBTB4, ZC3HAV1L, ZDHHC18, ZDHHC23, ZDHHC7, ZER1, ZFPM2, ZFYVE26, ZFYVE9, ZMAT3, ZMYM4, ZMYND11, ZNF217, ZNF320, ZNF367, ZNF385B, ZNF445, ZNF516, ZNF518A, ZNF521, ZNF609, ZNF654, ZNF680, ZNF711, ZNF716, ZNF721, ZNF736, ZNF804A, ZPLD1

Column: Table_4.XLSX-miR-19b-3p-Unnamed_1
Caption: Supplementary Table **S4**  Click here for additional data file
Genes (1309): ABCA1, ABCA5, ABCB7, ABCC3, ABCC5, ABCC9, ABCD3, ABHD17C, ABI2, ABR, ACBD5, ACOX2, ACOX3, ACSL4, ACSM6, ACTN1, ACVR1, ADAM11, ADAM12, ADAMTS18, ADAMTS6, ADCY1, ADCY7, ADCY9, ADD3, ADGRL2, ADIPOR2, ADNP, ADRB1, ADSS2, AEBP2, AFF1, AFTPH, AGFG1, AGO1, AGO4, AGPAT5, AK4, ALG12, ALG2, ALMS1, ALPK2, ALS2CL, AMMECR1L, ANGEL2, ANKIB1, ANKRD12, ANKRD13C, ANKRD29, ANKRD34A, ANKRD50, ANO1, ANO3, ANTXR1, ANXA7, AP1G1, API5, APPL1, AQP5, ARAP2, ARC, ARFGEF3, ARFIP1, ARHGAP11A, ARHGAP12, ARHGAP27, ARHGAP32, ARHGAP5, ARHGEF26, ARID2, ARID4B, ARIH2, ARK2C, ARMC8, ARMH4, ARPP19, ARRDC3, ARRDC4, ASAP1, ASAP2, ASB7, ASCC3, ASIC4, ASXL2, ASXL3, ATF2, ATG14, ATG16L1, ATG5, ATP10A, ATP11A, ATP1A2, ATP2B2, ATP2C1, ATP6V1B2, ATPAF1, ATRX, ATXN1, ATXN10, ATXN1L, ATXN7, ATXN7L1, AUTS2, B4GALT2, B4GALT5, BACE1, BACH2, BAMBI, BARD1, BBX, BCAR3, BCL2L11, BCL3, BCL7A, BEND3, BEND4, BFAR, BICC1, BICD1, BLCAP, BMP3, BMPR2, BNC2, BNIP2, BNIP5, BRD10, BRWD1, BRWD3, BTAF1, BTBD7, BTF3L4, BTG1, C10orf71, C11orf96, C1orf226, C2CD5, C2orf42, C2orf69, C3orf70, C6orf120, C6orf136, CA4, CA5B, CAB39, CAB39L, CACUL1, CADM2, CAGE1, CALD1, CALM1, CAMK2N1, CAMSAP1, CAMSAP2, CAMTA1, CAND1, CAPRIN1, CAPRIN2, CARD10, CARMIL1, CASK, CAST, CASZ1, CBFB, CBLB, CBLN2, CBX1, CBX7, CC2D1A, CCDC126, CCDC144A, CCDC152, CCDC28B, CCDC30, CCDC33, CCDC47, CCDC6, CCDC85A, CCDC88A, CCER1, CCL20, CCM2, CCN2, CCND1, CCND2, CCNL1, CCNT2, CCPG1, CCSER2, CD164, CD200R1, CD244, CD33, CD4, CD47, CD69, CD84, CD96, CDC23, CDC37L1, CDC42BPA, CDH11, CDHR1, CDK13, CDK14, CDK5RAP2, CDS1, CEACAM8, CECR2, CELF1, CENPN, CEP104, CEP170, CEP192, CEP350, CEP76, CFAP47, CGAS, CGGBP1, CGN, CHD2, CHIC1, CHMP4B, CHST1, CIMIP6, CIP2A, CISD3, CLCN2, CLIP1, CLIP4, CLK1, CLOCK, CLTC, CNGA3, CNIH4, CNKSR2, CNOT4, CNOT6, CNOT6L, CNP, CNR1, CNTFR, COL1A2, COL25A1, COQ10B, CPD, CPEB1, CPEB3, CPM, CPPED1, CPXM2, CR2, CRACD, CRB1, CREB3L2, CREBL2, CREBRF, CS, CSF2RB, CSMD3, CSN3, CSNK1G1, CSRNP3, CTCF, CUL3, CUL5, CUX1, CXCL12, CYB561D1, CYLD, CYP2U1, DAAM1, DAD1, DBF4, DBN1, DCAF7, DCPH1, DCUN1D1, DCUN1D3, DCUN1D4, DDHD1, DDX3X, DDX3Y, DDX6, DEDD2, DENND1A, DENND6A, DEPDC1, DESI2, DGKG, DGKI, DHDDS, DHRS3, DHX30, DHX33, DHX40, DIP2C, DIPK1A, DKK3, DLC1, DLG1, DLG2, DLX1, DLX3, DMXL2, DNAAF9, DNAH14, DNAJA2, DNAJB1, DNAJB14, DNAJC10, DNAJC16, DNAL1, DNM1L, DOCK10, DOCK3, DOCK4, DOCK5, DPP8, DPYSL5, DSCAM, DSE, DSEL, DSN1, DST, DTNA, DTNB, DYNC1LI1, DYRK2, DZANK1, E2F8, EBF2, EDARADD, EDNRB, EDRF1, EEA1, EEF1B2, EEIG1, EFNB2, EGF, EGR3, EHBP1, EIF3E, EIF4A2, EIF4E2, EIF4E3, EIF4G2, ELK3, ELL2, ELMOD2, ELOA, ELOVL5, ELP2, EMC7, EML1, EMSY, EMX2, ENC1, ENPP5, ENPP6, EOGT, EPC1, EPG5, EPHB3, EPHX4, EPN2, EPS15, ERBB4, EREG, ERI1, ERLIN1, ESR1, ESYT1, ETV5, EVI5L, EXOC5, EYA4, F3, FAM114A1, FAM135A, FAM168A, FAM177B, FAM20A, FAM20B, FAM43A, FAM76B, FAM9C, FARP2, FASTK, FASTKD5, FAT3, FBXL5, FBXO28, FBXO30, FBXO32, FBXO48, FBXO8, FBXW2, FEM1C, FGF10, FHIP1A, FHL5, FIBIN, FICD, FKBP15, FKBP5, FLNC, FMR1, FNBP1L, FOSL1, FOSL2, FOXD4L1, FOXF2, FOXL2NB, FOXP1, FOXP2, FRAS1, FRK, FRMD6, FRMPD2, FRY, FRYL, FRZB, FSD1L, FUT4, FXR1, FZD6, G3BP2, GABARAPL1, GABRA4, GALNT1, GALNT16, GAPVD1, GAREM1, GATAD2B, GCDH, GDA, GET3, GFOD1, GFPT1, GIGYF1, GINS1, GIT2, GJA1, GJC3, GJD2, GLCCI1, GLIS2, GLRA3, GMNC, GNAQ, GNB1L, GOLGA6A, GOLGA8A, GOLGA8B, GOLGA8F, GOLGA8G, GPBP1, GPCPD1, GPR137B, GPR153, GPR39, GPRC5B, GPRIN3, GRAMD1B, GRIK2, GRIK3, GRIN2A, GRK6, GRM1, GRSF1, GSC, GSKIP, GTF2A1, GTF2H1, GUCD1, HABP2, HAP1, HAT1, HBP1, HDLBP, HECTD3, HEMK2, HGF, HHIP, HIC1, HIF1A, HIP1, HIPK1, HIPK3, HNRNPF, HNRNPU, HNRNPUL2, HOMER1, HOXA5, HOXA9, HOXD1, HPRT1, HRK, HS2ST1, HSPBAP1, HYKK, IBTK, ICA1L, ID2, IDE, IDNK, IFI44L, IFITM10, IFT81, IGF1, IGF2R, IGFBP3, IGSF10, IGSF3, IL1R1, IL26, IMPDH1, INHBA, INHBB, INO80D, INSIG1, INSIG2, IPMK, IREB2, ITCH, ITGA1, ITGA2, ITGA6, ITGB8, ITPKB, ITPR1, ITPRIPL2, ITSN2, IVNS1ABP, JADE1, JAKMIP1, JAM2, JARID2, JAZF1, JCAD, JRKL, KBTBD7, KBTBD8, KCNA4, KCNC2, KCNC4, KCNE4, KCNH8, KCNJ2, KCNK10, KCNK2, KCNQ5, KCNS2, KCNT2, KCNV1, KCTD16, KCTD4, KDELR3, KDM6A, KHDC4, KIAA1217, KIAA1671, KIAA2013, KIF13A, KIF13B, KIF3A, KL, KLF10, KLF12, KLF13, KLF7, KLHL15, KLHL20, KLHL28, KLHL3, KLHL42, KMT2C, KPNA3, KPNA4, KPNA6, KRABD5, KRAS, KRT39, KRTAP19-3, KRTAP3-1, KSR2, L3MBTL1, LCLAT1, LDAF1, LDLR, LEMD3, LETM2, LGALSL, LHX9, LIMCH1, LIN52, LIN9, LLGL2, LONRF1, LPGAT1, LPP, LRCH1, LRCH2, LRCH3, LRIG1, LRP12, LRP2, LRP2BP, LRRC8B, LRRFIP1, LSM12, LUC7L, LY75, LYST, MAB21L2, MACO1, MAD2L1, MAGI2, MAGIX, MAN1C1, MAP2K3, MAP3K1, MAP3K2, MAP3K20, MAP3K4, MAP3K5, MAP3K9, MAP4K3, MAPK1, MAPK10, MAPK14, MAPK6, MAPK8, MAPKAP1, MAT2A, MATN2, MATN3, MB21D2, MBD5, MBD6, MBNL1, MBNL2, MCRIP2, MDFIC, MDM4, MECOM, MECP2, MED12L, MED13, MED13L, MEDAG, MEMO1, MEX3A, MFN1, MFSD6, MGAT5, MIA2, MIB1, MID1, MIER1, MINK1, MLLT10, MLLT6, MLYCD, MMAB, MN1, MOB1B, MON2, MORC4, MOSMO, MPHOSPH9, MPLKIP, MPRIP, MPZL3, MRGPRX2, MRPL17, MRPL35, MRTFB, MS4A10, MSI2, MSMO1, MTCL2, MTMR6, MTNAP1, MTRR, MXD1, MYBL1, MYCL, MYCN, MYLIP, MYO5B, MYOT, MYT1L, NAA30, NAALADL2, NACC1, NACC2, NALF1, NANOS1, NAP1L2, NAPB, NAV3, NBEA, NBEAL2, NCALD, NCBP1, NCKAP1, NCOA4, NDFIP1, NDFIP2, NEMP2, NEUROD1, NEXMIF, NFIA, NFIB, NFIC, NIBAN3, NIPAL2, NISCH, NKAPD1, NLGN4Y, NLK, NME7, NMT2, NOL4, NOVA1, NPAS2, NPAS3, NR3C2, NRBF2, NRBP1, NRDE2, NRK, NSUN5, NTRK2, NUAK1, NUDT13, NUFIP2, NUP54, OLFML1, OMG, OR12D3, OSBPL6, OSBPL9, OTUD1, OTUD7B, PABPC4L, PACS1, PAK6, PARM1, PARP8, PARVB, PATL1, PCDH10, PCDHA1, PCDHA10, PCDHA11, PCDHA12, PCDHA13, PCDHA2, PCDHA3, PCDHA4, PCDHA5, PCDHA6, PCDHA7, PCDHA8, PCDHAC1, PCDHAC2, PCGF5, PCLAF, PCNA, PDCD10, PDCD1LG2, PDE1C, PDE4A, PDE4DIP, PDE5A, PEG3, PELO, PEX5L, PFN2, PGM2L1, PGM3, PGR, PHAF1, PHC3, PHF12, PHF13, PHLDA3, PHLDB2, PHTF2, PI15, PIANP, PIGA, PIK3C2G, PIK3C3, PIK3CA, PIK3R3, PIK3R6, PIKFYVE, PITPNA, PITX1, PKNOX1, PKP4, PLCL2, PLEKHA3, PLPPR1, PLXDC2, PLXNA4, PLXNC1, PMEPA1, PNPLA8, PNRC1, POLI, POLR1B, POSTN, POU3F2, PPARA, PPP1R12A, PPP1R13L, PPP1R15B, PPP1R21, PPP2R5A, PPP2R5E, PPP6R1, PPP6R3, PPTC7, PRC1, PRICKLE2, PRKAA1, PRKACB, PRKAR2A, PRKN, PRKRA, PRKX, PROX1, PRR14L, PRR5L, PRRT3, PRTG, PRUNE2, PSAP, PSD, PSG1, PSG11, PTCD3, PTEN, PTGER2, PTGES3, PTPN14, PTPN4, PTPRD, PTPRG, PURB, PXDN, PYGO2, PZP, R3HDM2, RAB13, RAB14, RAB18, RAB1A, RAB33B, RAB4A, RAB8B, RABGAP1, RAD23B, RAD51D, RAI2, RALGPS1, RANBP17, RAP1A, RAP1B, RAP2C, RAPGEF2, RAPGEF4, RAPGEF6, RASA1, RASL12, RASSF2, RBFOX2, RBL1, RBM20, RBMS1, RBMS3, RC3H1, RC3H2, RCAN3, RCOR1, RCOR3, REEP1, REEP3, RELCH, REST, REV1, REXO2, RFTN1, RFX1, RFX4, RGL1, RGP1, RGPD2, RGS21, RHEBL1, RHOB, RIC3, RICTOR, RIMKLA, RIMS2, RIN2, RNF11, RNF111, RNF145, RNF167, RNF19A, RNF216, RNF220, RNF38, RNF44, RNGTT, RO60, ROBO2, ROR1, RORA, RORB, RPAP2, RPS3, RPS4Y1, RPS6KA2, RRAGC, RRAGD, RRAS2, RRM1, RSBN1L, RTN1, RTN4RL1, RUNX3, S100PBP, S1PR1, SACK1D, SACK1F, SACK1G, SACS, SAMD12, SAMD3, SAMD4A, SAMD8, SAR1A, SAR1B, SATB1, SATB2, SBF2, SCARA3, SCN1B, SCN3A, SCN8A, SCUBE3, SDC1, SEC11A, SEC22A, SEC61A2, SEC63, SECISBP2L, SEL1L, SEL1L3, SEMA4C, SEMA6B, SEMA6D, SENP1, SEPTIN10, SEPTIN7, SERINC3, SERPINE1, SESN3, SETD5, SF3B3, SGCD, SGPP1, SH3D19, SH3KBP1, SH3RF3, SHANK2, SHCBP1, SHTN1, SIN3B, SIPA1L1, SIRT5, SIX4, SKIDA1, SKIL, SKP1, SLAIN1, SLC10A4, SLC11A2, SLC13A1, SLC16A10, SLC17A6, SLC1A2, SLC22A3, SLC24A3, SLC25A12, SLC25A34, SLC25A6, SLC26A2, SLC26A4, SLC26A7, SLC2A13, SLC30A7, SLC31A2, SLC35A5, SLC35B4, SLC35F1, SLC36A1, SLC37A1, SLC49A4, SLC4A7, SLC5A7, SLC6A11, SLC6A20, SLC6A5, SLC6A6, SLC6A8, SLC7A11, SLC8A1, SLC9A6, SLF2, SLITRK6, SMARCA2, SMARCD2, SMARCE1, SMG1, SMOC1, SMOC2, SMURF2, SMYD2, SNAP25, SNAP91, SNX17, SNX3, SNX5, SOCS1, SOCS3, SOCS6, SON, SORL1, SOS2, SOX12, SOX4, SOX5, SOX6, SPATA12, SPATA2, SPEF2, SPOCK1, SPRYD3, SPRYD4, SPTSSB, ST18, ST3GAL5, STAM2, STC2, STEAP2, STIMATE, STK26, STK3, STK32B, STK33, STK35, STK38, STK39, STOX2, STRN3, STS, STX18, STXBP4, SUCO, SULF1, SUZ12, SV2A, SV2C, SYBU, SYN1, SYNCRIP, SYNM, SYNPO2, SYPL1, SYT1, SYT10, SYT11, SYT15, SYT6, SZRD1, TAB2, TAF4, TAOK1, TARS3, TAX1BP1, TBC1D25, TBCEL, TBK1, TBR1, TCIM, TCL1B, TEK, TENM3, TENT2, TENT5A, TERF2, TESK2, TET3, TFCP2L1, TFDP2, TFIP11, TGFBR2, TGIF1, TGM2, TGM3, TGOLN2, THBS1, THSD7A, TIA1, TIAM1, TIMM29, TIMP1, TIPARP, TLCD5, TLR5, TM9SF3, TMBIM6, TMEFF2, TMEM117, TMEM132B, TMEM167B, TMEM182, TMEM196, TMEM245, TMEM267, TMEM45A, TMEM47, TMEM63B, TMEM64, TNFAIP3, TNFRSF12A, TNIP1, TNKS, TNPO2, TNRC6A, TNRC6B, TNRC6C, TOGARAM1, TOM1L2, TPRG1, TRAK2, TRAPPC10, TRDMT1, TRIM2, TRIM23, TRIM33, TRIM37, TRIM39, TRPA1, TRPC4, TRPC5, TRPS1, TSC1, TSHR, TSHZ3, TSLP, TSPAN12, TSPAN18, TSPAN19, TSPAN6, TTC9, TUB, TXK, TXLNA, TXLNG, UBE2A, UBE2D2, UBE4A, UBL3, UBQLN1, UBXN2B, UBXN7, UHMK1, UHRF2, ULK2, UNC13A, UNC80, UPP2, USH2A, USP12, USP13, USP24, USP37, USP6, USP8, UTY, VAMP2, VAMP3, VAPA, VAPB, VCF1, VCPIP1, VGLL4, VMP1, VPS35L, VPS4B, VPS53, VSTM2A, VSTM2B, VTI1A, VWC2, VWC2L, WAC, WASHC4, WASL, WBP1L, WBP4, WDFY3, WDR1, WDR26, WDR35, WDR37, WDR44, WDR45B, WDR47, WNK1, WNK3, WNT2B, WNT3, WNT7B, WNT9A, WWP1, XG, XIRP1, YES1, YTHDF1, YTHDF2, YTHDF3, ZBTB10, ZBTB11, ZBTB14, ZBTB18, ZBTB20, ZBTB4, ZBTB46, ZBTB7B, ZC3H7A, ZC3HAV1L, ZCCHC3, ZDHHC15, ZDHHC18, ZDHHC23, ZDHHC7, ZDHHC9, ZEB2, ZER1, ZFHX4, ZFP90, ZFP91, ZFPM2, ZFYVE9, ZHX3, ZMAT3, ZMYND11, ZNF134, ZNF146, ZNF180, ZNF217, ZNF263, ZNF280B, ZNF317, ZNF320, ZNF367, ZNF385B, ZNF430, ZNF469, ZNF516, ZNF521, ZNF534, ZNF644, ZNF654, ZNF677, ZNF678, ZNF680, ZNF682, ZNF684, ZNF710, ZNF711, ZNF716, ZNF721, ZNF736, ZNF738, ZNF746, ZNF773, ZNF800, ZNF804A, ZNF81, ZNF827, ZNF83, ZNF831, ZNG1E, ZNG1F, ZNHIT6, ZNRF2, ZNRF3, ZPLD1, ZYG11B

Column: Table_4.XLSX-miR-19b-3p-Unnamed_2
Caption: Supplementary Table **S4**  Click here for additional data file
Genes (1319): AAK1, ABCA1, ABCB7, ABCD3, ABHD17C, ABHD5, ABI2, ABR, ACADSB, ACBD5, ACER2, ACP1, ACSBG1, ACSL4, ACTN1, ADAM12, ADAMTS17, ADAMTS18, ADAMTSL3, ADCY9, ADD3, ADGRL2, ADGRL3, ADIPOR2, ADNP, ADRB1, ADSS2, AEBP2, AFF1, AFTPH, AGO1, AGO2, AGO3, AGPAT5, AIDA, AK3, AKAP1, ALG14, ALG2, ALPK2, AMMECR1L, ANKIB1, ANKRD12, ANKRD13C, ANKRD29, ANKRD34A, ANO1, ANO3, ANXA7, APOLD1, APPL1, AR, ARAP2, ARC, ARFGEF1, ARFGEF2, ARFGEF3, ARFIP1, ARHGAP1, ARHGAP11A, ARHGAP12, ARHGAP5, ARHGEF12, ARHGEF26, ARID1A, ARID4B, ARID5B, ARIH2, ARK2C, ARL8A, ARMC8, ARPP19, ARRDC3, ARRDC4, ASAP2, ASB7, ASIC4, ASXL2, ATF2, ATG14, ATG16L1, ATG4D, ATP10A, ATP11A, ATP1A2, ATP2B2, ATP2C1, ATP6V1B2, ATRX, ATXN1, ATXN1L, ATXN7, ATXN7L1, AZIN1, B3GALNT2, B3GALT5, B4GALT2, B4GALT5, BACE1, BAG5, BAMBI, BARHL2, BCL2L11, BCL3, BCL7A, BEND3, BEND4, BICC1, BICD1, BLCAP, BLTP3B, BMP2K, BMP3, BMPR2, BNC2, BNIP2, BNIP5, BOD1L2, BPTF, BRD10, BRWD1, BRWD3, BSN, BTAF1, BTBD7, BTF3L4, BTG1, C11orf96, C21orf91, C22orf15, C22orf31, C2CD5, C2orf42, C3orf70, C5orf24, CAB39, CAB39L, CACNA1C, CACUL1, CADM2, CADM4, CALD1, CALM1, CAMSAP1, CAMSAP2, CAND1, CAPRIN1, CAPRIN2, CARD10, CARMIL1, CAST, CASTOR1, CASTOR2, CASZ1, CBFA2T2, CBFB, CBLB, CBLN2, CBX6, CBX7, CC2D1A, CCDC126, CCDC144A, CCDC149, CCDC152, CCDC6, CCDC88A, CCER1, CCM2, CCN2, CCNA2, CCND1, CCND2, CCNL1, CCNT2, CCSER2, CD164, CD84, CDC42BPA, CDC73, CDH11, CDH20, CDK13, CDK19, CDS1, CECR2, CELF1, CELSR1, CEP170, CEP350, CEP55, CFL2, CGN, CHD2, CHD5, CHIC1, CHMP4B, CHRNB2, CHST1, CHST7, CISD3, CLCN2, CLCN6, CLIP1, CLIP4, CLOCK, CLTC, CNGA3, CNKSR2, CNOT6, CNOT6L, CNOT7, CNR1, CNTFR, CNTNAP5, COL19A1, COL1A2, COQ10B, COQ6, COX15, COX8C, CPD, CPEB1, CPEB3, CPEB4, CPPED1, CR2, CRACD, CRCP, CREBL2, CREBRF, CREBZF, CRMP1, CS, CSE1L, CSF2RB, CSMD1, CSNK1G1, CSNK2A1, CSPP1, CSRNP3, CTDSPL2, CUL5, CYB561D1, CYLD, DAG1, DBN1, DCAF7, DCAF8, DCBLD2, DCP2, DCUN1D1, DCUN1D3, DDA1, DDHD1, DDI2, DDX3X, DDX3Y, DDX6, DENND1A, DENND4C, DENND6A, DGKE, DHRS3, DHX33, DHX40, DICER1, DIP2A, DIPK1A, DIRAS2, DKK3, DLC1, DLG5, DLX1, DLX3, DMXL2, DNAAF9, DNAJA2, DNAJB1, DNAJB14, DNAJC16, DNAL1, DNMT3A, DOCK10, DOCK3, DOCK4, DOCK5, DPYSL5, DSCAM, DSEL, DTNA, DUSP7, DUT, DYNC1LI2, DYNLL2, E2F8, EBF1, EBF2, EDARADD, EDNRB, EEA1, EEIG1, EFNA5, EFNB2, EFR3A, EGF, EGFLAM, EGR3, EHBP1, EIF4A2, EIF4E, EIF4E3, EIF4G2, ELK3, ELL2, ELMOD2, ELOA, ELOVL5, EMC7, EMSY, EMX2, ENC1, ENPP5, EOGT, EPB41L5, EPC1, EPC2, EPG5, EPGN, EPHB3, EPHX4, EPN2, EPS15, ERBB3, ERBB4, EREG, ESR1, ETNK1, ETV1, ETV3, ETV5, EVI5, EVI5L, EXOC5, EXOC6B, EXT1, EYA1, F3, FAAP24, FAM114A1, FAM168A, FAM177B, FAM20B, FAM234A, FAM43A, FAM76B, FAS, FASTK, FAT3, FBXO10, FBXO28, FBXO32, FBXO36, FBXO40, FBXO48, FBXO8, FBXW11, FEM1C, FGF10, FGF6, FHIP1A, FHL5, FIBIN, FICD, FKBP15, FLNC, FMR1, FNBP1L, FNDC3A, FNDC3B, FOSL2, FOXD4, FOXD4L1, FOXF2, FOXP1, FOXP2, FRAS1, FRK, FRMD6, FRMPD2, FRS2, FURIN, FUT4, FUT9, FXR1, FZD3, FZD6, G2E3, G3BP2, GABARAPL1, GABRB2, GALNT1, GAPVD1, GAREM1, GARRE1, GATAD2B, GDA, GET3, GFPT1, GGA1, GHR, GIGYF1, GIT2, GJA1, GLCCI1, GLIS2, GLRA3, GLTP, GMFB, GNAQ, GNB1L, GNPTG, GOLGA6A, GOLGA6B, GOLGA6C, GOLGA6D, GOLGA8A, GOLGA8B, GOLGA8F, GOLGA8G, GPBP1, GPCPD1, GPR137B, GPR153, GPRIN3, GRAMD1B, GRB10, GRIN2A, GRK6, GRM4, GRSF1, GSC, GSKIP, GTF2A1, GTF2H1, GULP1, HAPLN4, HAVCR1, HBP1, HCFC2, HDAC4, HDAC7, HDLBP, HECTD3, HECW2, HEG1, HEY2, HGF, HHIP, HIC1, HIF1A, HIP1, HIPK1, HIPK3, HLF, HMGCS1, HNRNPA1, HNRNPD, HNRNPF, HNRNPU, HNRNPUL1, HNRNPUL2, HOMER1, HOXA5, HOXA9, HOXD1, HOXD4, HPRT1, HRK, HS2ST1, HS3ST5, HSPA2, HSPA4L, HSPBAP1, HYCC2, ID2, ID4, IGF1, IGF2R, IGFBP3, IGSF10, IGSF3, IKZF1, IL1R1, IL1RAP, IL1RAPL1, IL6ST, ILDR1, IMPDH1, INHBA, INHBB, INO80, INO80D, INSIG1, INSIG2, IPMK, IREB2, IRX4, ITCH, ITGA11, ITGA2, ITGA6, ITGB3, ITGB8, ITPKB, ITPRIPL2, ITSN1, IVNS1ABP, JADE1, JAKMIP1, JARID2, JAZF1, JCAD, KALRN, KATNAL1, KAZN, KBTBD8, KCNA4, KCNC4, KCNH1, KCNH5, KCNJ2, KCNJ6, KCNK10, KCNK2, KCNQ5, KCNS2, KCNV1, KCTD16, KDM2A, KDM2B, KDM6A, KIAA1217, KIAA1671, KIAA2013, KICS2, KIF13A, KIF13B, KIF1B, KIF3A, KIT, KLF10, KLF12, KLF13, KLF2, KLF6, KLF7, KLHL11, KLHL17, KLHL20, KLHL28, KLHL3, KLHL42, KNSTRN, KNTC1, KPNA3, KPNA4, KPNA6, KRAS, L3MBTL3, LBH, LCLAT1, LDAF1, LDLR, LEMD3, LGALSL, LHX9, LIF, LIMCH1, LIMD2, LIN28B, LIN9, LLGL2, LMBR1, LMLN, LNPEP, LONRF1, LONRF3, LPGAT1, LPP, LRCH1, LRCH2, LRIG1, LRIG3, LRP12, LRRC40, LRRC8B, LRRK1, LRRTM2, LSAMP, LSM12, LUZP1, LVRN, LZIC, MACF1, MACIR, MAGI2, MAML1, MAN1C1, MAP1B, MAP2K3, MAP3K1, MAP3K12, MAP3K2, MAP3K20, MAP4K3, MAPK1, MAPK14, MAPK6, MAPK8, MARK2, MASTL, MB21D2, MBD2, MBD6, MBNL1, MBNL2, MBNL3, MCC, MCTP1, MDFIC, MDM4, MECOM, MECP2, MED12L, MED13, MED13L, MED26, MEF2A, MEF2C, MEF2D, MEMO1, MEX3A, MFAP3L, MFSD6, MGAT5, MIB1, MICAL2, MICAL3, MID1, MID1IP1, MIER1, MIER3, MIGA1, MIGA2, MINK1, MIPOL1, MLEC, MLLT10, MLLT6, MMGT1, MN1, MOB1B, MON2, MOSMO, MPPED2, MPRIP, MRPL17, MRTFB, MSI2, MSMO1, MTARC1, MTCL1, MTF2, MTMR10, MTMR12, MTMR6, MTUS1, MXD1, MYBL1, MYCN, MYLIP, MYPN, MYT1L, NAALADL2, NACC1, NACC2, NALF1, NANP, NAPB, NAV3, NBEA, NBEAL1, NBEAL2, NCALD, NCF1, NCKAP1, NCKAP5, NCKIPSD, NDFIP2, NDNF, NEK10, NEK9, NEURL1B, NEUROD1, NEUROD4, NEUROG1, NF1, NFATC2, NFIA, NFIB, NFIC, NGDN, NHS, NHSL2, NKAPD1, NKRF, NKX6-1, NLK, NME7, NMT2, NOCT, NOL4, NPAS2, NPAS3, NPEPL1, NPTN, NPY2R, NR1H3, NR3C2, NRARP, NRBF2, NRBP1, NRDC, NRK, NUAK1, NUDCD3, NUDT13, NUFIP2, NUP37, NUP54, NUS1, OCRL, ONECUT1, ORC2, OSBPL6, OTUD1, OTUD7B, PACS1, PAK6, PARM1, PARP8, PARVB, PATL1, PAX6, PCBD2, PCDH1, PCDH10, PCDH12, PCDHA1, PCDHA10, PCDHA11, PCDHA12, PCDHA13, PCDHA2, PCDHA3, PCDHA4, PCDHA5, PCDHA6, PCDHA7, PCDHA8, PCDHA9, PCDHAC1, PCDHAC2, PCGF5, PCLAF, PDE3B, PDE4A, PDE5A, PDE7B, PDIK1L, PEA15, PEX5L, PFKFB3, PFN1, PFN2, PGK1, PGM2L1, PHACTR4, PHAF1, PHAX, PHF12, PHF13, PHF14, PHF20, PHIP, PHLDA1, PHLDA3, PHLPP2, PHTF2, PI15, PI4KA, PIANP, PIK3C2A, PIK3CA, PIK3CB, PIK3R3, PIKFYVE, PITPNM2, PITX1, PKNOX1, PLA2G10, PLAA, PLAG1, PLCB1, PLCL1, PLCL2, PLPPR1, PLXDC2, PLXNA4, PLXNC1, PMEPA1, PNRC1, PON2, POSTN, POU2F1, POU3F2, POU4F1, PPARA, PPFIA2, PPIG, PPM1A, PPP1R12A, PPP1R13L, PPP1R15B, PPP2R5A, PPP2R5E, PPP4R4, PPP6R1, PPP6R2, PPP6R3, PPTC7, PRC1, PRICKLE2, PRKAA1, PRKAA2, PRKACB, PRKAR2A, PRKX, PROX1, PRR14L, PRR5L, PRRT3, PRUNE2, PSAP, PSD, PTCHD4, PTEN, PTGES3, PTK2B, PTP4A1, PTPA, PTPN14, PTPN21, PTPRD, PTPRG, PURG, PXDN, QKI, R3HDM2, RAB13, RAB14, RAB18, RAB1A, RAB21, RAB23, RAB2B, RAB33B, RAB34, RAB4A, RAB5B, RAB8B, RABGAP1, RACGAP1, RAD23B, RAD51D, RAF1, RAI2, RALGPS1, RALGPS2, RAP1A, RAP1B, RAP2B, RAP2C, RAPGEF2, RAPGEF4, RAPGEFL1, RAPH1, RASA1, RASGEF1A, RASSF2, RBBP8, RBFOX2, RBM20, RBMS1, RBMS3, RCOR3, RDH12, REEP1, REEP3, RELCH, REST, RFX1, RFX4, RGL1, RGMB, RGP1, RGS21, RHEBL1, RHOB, RIC3, RICTOR, RIMKLA, RIMS2, RIN2, RLIM, RNF11, RNF111, RNF130, RNF145, RNF167, RNF19A, RNF2, RNF216, RNF38, RNF44, ROBO2, ROR1, RORA, RPAP3, RPRD2, RPS24, RPS6KA2, RPS6KA5, RRAGC, RRAGD, RSPH10B, RTN1, RTN4RL1, RUNX1T1, RUNX3, RXRA, S100PBP, S1PR1, S1PR2, SACK1D, SACK1F, SACK1G, SAMD4A, SAMD8, SAMTOR, SAR1A, SAR1B, SATB1, SBF2, SCARF1, SCML2, SCN1B, SCN2A, SCN3A, SCN4B, SCN8A, SCUBE3, SDC1, SEC11A, SEC22A, SEC24D, SEC61A1, SEC61A2, SEC63, SECISBP2L, SEL1L3, SEMA4C, SEMA6D, SEPTIN7, SERINC3, SESN3, SETD9, SFMBT1, SGCB, SGCD, SGK1, SGMS2, SH3D19, SH3KBP1, SH3PXD2A, SH3RF3, SHC3, SHCBP1, SHROOM3, SHTN1, SIK3, SIN3B, SIPA1L1, SIRT5, SIVA1, SIX1, SKIDA1, SKIL, SLC12A7, SLC16A7, SLC17A6, SLC22A3, SLC24A3, SLC24A4, SLC25A12, SLC25A34, SLC25A44, SLC25A6, SLC26A4, SLC26A7, SLC27A1, SLC2A1, SLC2A4RG, SLC30A7, SLC31A2, SLC35D1, SLC35E2B, SLC35F1, SLC35H1, SLC37A1, SLC48A1, SLC49A4, SLC67A2, SLC6A11, SLC6A6, SLC6A8, SLC8A1, SLC9A1, SLC9A2, SLC9A6, SLIT1, SLMAP, SMAD5, SMARCA2, SMARCD2, SMARCE1, SMCR8, SMG1, SMOC1, SMOC2, SMURF1, SMURF2, SNIP1, SNPH, SNTG1, SNX17, SNX18, SNX27, SOCS1, SOCS3, SOCS5, SOCS6, SORL1, SOS2, SOWAHB, SOX12, SOX21, SOX4, SOX5, SOX6, SPART, SPATA12, SPATA2, SPATS2L, SPEN, SPHK2, SPIRE1, SPOCK1, SPRED2, SPRY3, SPRYD3, SPTSSA, SPTSSB, SPTY2D1, SRGAP3, SRPK2, SRPX2, SRSF6, ST3GAL5, ST8SIA4, STAM2, STAMBPL1, STEAP2, STIMATE, STK26, STK33, STK35, STK38, STK39, STOX2, STRN3, STX12, STX18, SULF1, SUN1, SUZ12, SV2A, SV2C, SYBU, SYN1, SYNCRIP, SYNM, SYNPO2, SYT1, SYT11, SYT2, SYT6, TACC1, TAF4, TAOK1, TARS1, TBC1D12, TBC1D25, TBC1D8, TBCEL, TBK1, TBR1, TBX18, TCIM, TENT2, TENT5A, TENT5B, TENT5C, TESK2, TET3, TFCP2L1, TFDP2, TGFBR2, TGFBRAP1, TGIF1, TGM2, TGM3, TGM5, TGOLN2, THBS1, THRA, THRB, THSD7A, TIA1, TIPARP, TLCD5, TLN2, TM9SF3, TMBIM6, TMEM106B, TMEM132B, TMEM151B, TMEM167B, TMEM196, TMEM236, TMEM245, TMEM25, TMEM250, TMEM47, TMEM59, TMEM63B, TMEM64, TNFAIP3, TNFRSF12A, TNFRSF1B, TNIP1, TNKS, TNPO2, TNRC6A, TNRC6B, TNRC6C, TOGARAM1, TOM1L2, TOR1B, TP53INP1, TPCN1, TPRG1, TPRG1L, TRABD2B, TRAK2, TRERF1, TRIM23, TRIM33, TRPC3, TRPM3, TRPM6, TSC1, TSHZ3, TSPAN18, TSPOAP1, TTC9, TTYH3, TUB, TXK, TXLNA, TXLNG, UBAP2L, UBE2A, UBE2D2, UBE2D3, UBL3, UBN1, UBN2, UBXN2B, UCP3, UHMK1, UHRF2, ULK2, UNC13A, UNC93B1, USP12, USP13, USP33, USP37, USP6, USP8, VAMP3, VANGL1, VAPA, VAT1L, VAV2, VCF1, VCPIP1, VGLL3, VGLL4, VKORC1L1, VMP1, VPS35, VPS37A, VPS37B, VPS4B, VPS53, VSIG10, VSIG10L, VSTM2B, VTI1A, WAC, WBP1L, WBP2, WBP4, WDFY2, WDFY3, WDR1, WDR20, WDR26, WDR44, WDR45B, WEE1, WIPF3, WNK1, WNK3, WNT1, WNT10A, WNT3, WNT7B, WRNIP1, WWP1, XYLT1, YAF2, YES1, YIPF5, YIPF6, YTHDC1, YTHDF2, YY1, ZBTB10, ZBTB11, ZBTB14, ZBTB18, ZBTB20, ZBTB39, ZBTB4, ZBTB46, ZBTB47, ZBTB7B, ZC3H10, ZDHHC18, ZDHHC2, ZDHHC23, ZDHHC7, ZER1, ZFAND5, ZFAND6, ZFP91, ZFPM2, ZFYVE26, ZFYVE9, ZHX3, ZIC5, ZMAT3, ZMYND11, ZNF217, ZNF367, ZNF445, ZNF469, ZNF516, ZNF521, ZNF609, ZNF644, ZNF654, ZNF70, ZNF704, ZNF710, ZNF711, ZNF772, ZNF800, ZNF804A, ZNF827, ZNF831, ZNRF2, ZNRF3, ZPLD1, ZRANB2
